Gene lists read by software from the paper's tables and supplementary files (Rummagene). Names were converted to human gene symbols, whatever the organism studied; row order is not kept.

Genes (82): ABCB5, ALLC, APOL4, ART1, ASRGL1, AVPR2, BCL2L15, CARMIL3, CBLN2, CCDC158, CCDC197, CD164L2, CEACAM20, CLEC18B, CLPSL2, COX7B2, CSTL1, CT83, CYTH4, DNAJC15, EGFL6, EPYC, FABP3, FBP1, FGB, FLRT1, GABRA5, GADL1, GP9, HOXC8, HRH2, HYDIN, IGFL1, IL19, IL2RB, INSL5, IRF8, KCNAB3, KEL, KRTAP1-1, KRTAP9-3, LRFN2, LRRC10, MAP1LC3A, MLANA, NMUR1, NRXN1, NTRK2, OLFM4, OR10AD1, OR52E6, OR6A2, OR7G2, OTOP3, PHKG1, PLIN1, PNLIPRP2, POSTN, PRELP, PRKN, PTCHD4, RASGEF1B, RBP7, RHOXF1, RNF157, ROR2, RSPH1, SAXO1, SEBOX, SGIP1, SHANK2, SLC22A13, SLC9A3, TAS2R14, TAS2R39, TMEM200C, TMIE, TRPC5, TSSK4, WNT2, ZIM3, ZNF596
Column: mmc2.xlsx-targets_in_miR-181a_high_cells-Top_100_downregulated_genes_in_miR-181a_high_HGSOC_cells
Caption: that ∼30% of the downregulated genes in miR-181ahigh HGSOC cells are predicted miR-181a targets (**Table S1**)  Table S1. Identification of miR-181a Predicted Targets in Top 100 Downregulated Genes in miR-181ahigh HGSOC Cells

Genes (20): ABCB5, AVPR2, CLEC18B, CYTH4, EGFL6, GADL1, HOXC8, HRH2, IL2RB, IRF8, LRFN2, NMUR1, NRXN1, NTRK2, PLIN1, PRKN, ROR2, SGIP1, TRPC5, ZIM3
Column: mmc2.xlsx-targets_in_miR-181a_high_cells-Common_Predicted_targets

Paper: PMC6335585
